Paper: PMC12573356
Gene lists read by software from the paper's tables and supplementary files (Rummagene). Names were converted to human gene symbols, whatever the organism studied; row order is not kept.

Column: jmg-62-11-s001.docx-0-Gene
Genes (25): NF1, PTEN, PMS2, TP53, TMEM127, RB1, TSC2, VHL, TSC1, NSD1, SDHD, RAD51C, STK11, NF2, MEN1, SDHB, APC, SMAD4, WT1, MAX, RAD51D, FLCN, BMPR1A, SDHC, SDHAF2
